Gene lists read by software from the paper's tables and supplementary files (Rummagene). Names were converted to human gene symbols, whatever the organism studied; row order is not kept.

Genes (6): AIP, GNAS, PRKAR1A, CDKN1B, MEN1, GPR101
Column: v1.xml-Table_2-Gene

Paper: PMC5154831
